Paper: PMC6059400
Source: Rummagene, which extracts columns of genes from supplementary tables. Genes are given as human symbols even where the study used another organism, and not in the table's order.

Column: pone.0197333.s017.docx-0-ABCB1
Caption: occurrence of false positives during untargeted searches using the 128 gene (128 kb) panel (**S3 Table**)  128 genes included in next generation capture panel.(DOCX)  Click here for additional data file
Genes (17): NOTCH1 MMP13 FGA H3C2 RFX6 JAK3 CIC SULT1B1 FOXR2 SMAD4 PIK3R1 DYNC1I1 TRAF7 CARD6 GCSAML ALK ZNF844

Column: pone.0197333.s017.docx-0-ABCC9
Genes (18): TRIM51 EDIL3 COL1A2 FGFR1 ZNF99 RPL5 PLCH2 GNA11 NOVA1 ANKRD36 LCE4A HRAS CDH1 KCNC2 MROH2B FRMD7 SYT14 SMG5

Column: pone.0197333.s017.docx-0-ABL1
Genes (14): EGFR KDR CTNNB1 SMO FUBP1 APC GNAQ IDH1 FGFR2 TCHH CDH18 SCN9A MSH6 NRAS

Column: pone.0197333.s017.docx-0-ADAM29
Genes (17): SEMA3C GNAS IDH2 TERT MTOR PTEN ATM CFAP47 CDH9 TRPV6 FGFR3 ERBB2 ODF4 LUM SPO11 FZD7 KEL

Column: pone.0197333.s017.docx-0-AFM
Genes (17): ATRX GABRA1 DCAF12L2 TMEM147 PARD6B SPTA1 IL18RAP GOLGA5 SEMA3E LZTR1 KIT ERBB4 UGT2A3 QKI NF1 FHL2 CDHR3

Column: pone.0197333.s017.docx-0-AIFM3
Genes (17): CDKN2A KLF4 GABRA6 BRAF IL1R2 MAP2K1 SIGLEC8 VHL PDGFRA FIP1L1 ERCC1 TP53 STAG2 DDR2 NF2 GPX5 RB1

Column: pone.0197333.s017.docx-0-AKT1
Genes (16): CDX4 JAK2 NLRP5 CALCR MET FBXW7 DRD5 KRAS SLC26A3 FLT3 GABRB2 PIK3CA STK11 TPTE2 RET WNT2
